Paper: PMC11463960
Source: Rummagene, which extracts columns of genes from supplementary tables. Genes are given as human symbols even where the study used another organism, and not in the table's order.

Column: develop-151-202993-TableS1.xls-DEGs_without_TE4-Gene
Genes (57): AASS, ACTA2, ADCY6, AFAP1L1, ARSD, CALB1, CCL22, CCL26, CCNA1, CERS3, CGA, CNGB3, CYP1A1, DAPP1, DLL1, DUSP6, EHF, EIF3M, ENPP3, FADS1, GBE1, GCA, H1-2, H2AC18, H2AC6, H2BC11, H2BC12, H2BC5, H2BC9, H3C2, HAVCR1, HAVCR2, IL6, IRF2BP1, LRRC43, MYH7, NUP210, PARP3, PDE4D, PHLDA1, PKD2L1, ROR1, RTP3, SERPINF2, SIX3, SLC10A4, SLC27A2, SLC35F1, SLC44A1, SLCO2A1, SPAM1, STC2, TIPE3, TMEM45A, TRIM63, TSPAN19, ZNF160
